Source: Rummagene, which extracts columns of genes from supplementary tables. Genes are given as human symbols even where the study used another organism, and not in the table's order.

Genes (16): ACKR3, CCR7, CCR6, CXCL13, GAPDH, CCL5, CX3CR1, CCL2, CX3CL1, CXCR5, CCL20, CCR5, CXCL12, CXCR3, CCR2, CXCR4
Column: crt-2014-015.nxml--Primer
Caption: mix and gene specific primers for CL and CR (both from Sabioscience, Madison, WI) (**Table 1**)  Gene specific primers used for qRT-PCR with catalogue numbersCXCR3CXCR4CXCR5CXCR7CXCL12CXCL13CX3CR1CX3CL1CCR2CCR5CCR6CCR7CCL2CCL5CCL20GAPDH

Paper: PMC4398105
